Source: Rummagene, which extracts columns of genes from supplementary tables. Genes are given as human symbols even where the study used another organism, and not in the table's order.

Genes (37): SANBR, PLEKHH2, NBEAL1, RBMXL1, MET, SLC5A4, CNNM3, ARHGEF35, UGT2B17, JAK2, ODC1, COL6A3, DDX21, FNIP1, THAP12, SLC9B1, ANXA1, KBTBD4, NR1H4, PRMT9, ARHGAP5, NFASC, TREML4, TEX10, ZNF674, MTHFR, RANBP17, DAPK1, RALGAPA1, OR2T34, DOCK7, DNAJA1, MX2, PCMTD1, FRG1, GALC, ENPP3
Column: ADVS-11-2400720-s001.xlsx-S1-Unnamed_1

Genes (38): RANBP17, NFASC, RALGAPA1, ARHGEF35, FRG1, COL6A3, CNNM3, PRMT9, OR2T34, ANXA1, MET, TEX10, SLC9B1, JAK2, TREML4, ODC1, MTHFR, UGT2B17, RBMXL1, DAPK1, ARHGAP5, ENPP3, PLEKHH2, THAP12, NR1H4, PCMTD1, GALC, DDX21, DNAJA1, KBTBD4, ATP5MF-PTCD1, NBEAL1, DOCK7, MX2, SANBR, SLC5A4, FNIP1, ZNF674
Column: ADVS-11-2400720-s001.xlsx-S1-Unnamed_2

Genes (580): PPP3CA, BCAM, PDZD2, ATOSB, SERPINB9, SCUBE2, PLAC9, IPO5, PDE7A, DHCR7, GPR27, GPRC5B, TMEM63B, GEMIN4, VSIG10, DGKD, PPARG, MYOZ3, FKBP11, LRRC8B, SLITRK4, SORT1, SSBP2, DNER, TMEM37, ACOT7, CDA, AACS, RPL39L, APOL2, GPSM1, SMIM32, EZR, DIAPH3, MXD4, SLC9B2, WHAMM, OLFM1, CHI3L1, PCDHB5, MFSD6, TCF7L2, LYPD3, FOXF1, TBC1D9, PRKG1, P2RY6, GPX3, PAMR1, DRC1, BCL6, CYP4V2, DSC3, MDGA1, FITM2, PIMREG, CACNA1C, CAMKK1, NECTIN4, ASPM, ARHGEF37, ARHGEF4, NEDD9, ARL4A, TACSTD2, HELLS, MACROH2A2, VSTM4, TMPO, GNAI1, TGFA, LSP1, NPTN, WNK2, KIT, BFSP1, SIRAL2, SYT11, EDEM2, PTTG1, STC2, BMP3, MAN1C1, FDFT1, SMOC1, RNF19B, RCOR2, ASAP2, FMN1, PRDM11, PEG10, RUNX1T1, CDH6, GDF6, IVNS1ABP, ZNF365, TUSC3, SOX15, MERTK, OSBPL6, DKK1, WNT7B, MAP7, RGS4, MX1, DMKN, H4C3, HLA-E, SGMS1, COLGALT2, SHCBP1, CHADL, LPCAT2, BZW2, GTSE1, SKA1, RTL5, H2BC5, NGF, CYB5R2, IFI16, ADGRL2, AKAP13, PALD1, ZFYVE28, SLC30A5, APEH, CLSTN2, CEP55, CSF1R, SUSD3, NNAT, ADORA1, UHRF1, RRM2, PDE8B, STAC2, MYO5C, PHTF1, IRGQ, LRATD2, COL16A1, TRAF1, PPP4R4, MAP3K5, KY, ST8SIA1, ULBP1, TRO, MUC12, BTN3A3, CNTNAP1, RNF125, COL27A1, DLX5, LOC400499, KNL1, IQGAP3, GALNT16, EML1, SPTBN5, GABARAPL1, SEMA4G, POMT2, UBASH3B, FBLN1, TMEM43, PRDX1, AMTN, ABCA4, RHNO1, SSTR2, ADAM12, ANLN, FYB1, RSPO3, SERPINA3, DHCR24, GPC6, SLC2A6, H2AC12, SULT1C4, STX16, MID2, COL26A1, NELL1, HHIPL2, PDZRN4, COL11A2, LRRFIP2, NLGN1, PIK3AP1, KLF3, PTPRZ1, NOTUM, PRKACB, TSPAN2, TUBB2B, STK39, TMEM65, MLLT6, STK32A, MFHAS1, PPP1R1C, MYO5B, H2AZ1, PXYLP1, IP6K2, LSAMP, PLEKHG1, DNAH5, GALNT15, GATM, SLC22A5, PTGES, PID1, LINGO1, GMNN, LMO3, HES6, SARAF, ATF6B, HOXB2, DCC, CACHD1, RGMA, SLCO2A1, ZBED3, NOS2, UQCRC1, SCD, RHBDL3, ANKRD28, PIM1, FOSL2, N4BP3, SLC7A2, PLEKHA1, TES, NIM1K, GJA1, SNX1, SPTLC3, AGTR1, STK38L, TNFRSF21, ADAMTS5, GLIS3, ABHD2, RFLNB, ICAM1, RDH10, TNFSF10, CCND1, USH1C, SOX11, BTN3A1, HHIP, AGPAT4, ITGBL1, SEMA4D, ROM1, ARHGEF17, ETV4, TMOD1, ARFGEF3, TRIM4, TNC, PKN3, ACSS1, KIF4A, MNS1, NFIL3, PTGER1, MAP3K2, FGD6, CDC6, DLG2, FZD5, SPINT1, DTL, CAPS, THRA, SYT17, NKX2-5, CALCOCO1, TMEM63C, NFIA, R3HDML, APOL1, ITPRID2, PRLR, CDC45, DUSP10, MIF, NLGN4X, LURAP1L, RELL1, FOXM1, TRIM9, ICA1L, HEY2, PDLIM1, CYTL1, DOCK5, E2F1, RIPK4, KIF23, TMEM176A, PGAM1, RGL1, GAB1, ABI3BP, WSCD2, CCDC32, CACNA1E, MYH14, IQCE, CDC50B, TNFSF11, ITM2A, ATP1B1, EPAS1, RPN1, AEN, SNAI2, GHR, SORCS2, MAMLD1, FSTL1, SLC16A10, BIRC5, KCNT2, IL31RA, BRCA2, MORN4, GPM6A, CMIP, AKR1C2, RALGDS, CAMK2A, DENND2D, EFNB3, RUNX3, TNFRSF19, SPECC1, TSPYL5, GPSM2, MTURN, PABIR3, RASL12, HTRA1, HDAC9, MCM4, PGM2L1, FGF13, MT1G, ZNF648, KRT17, TMEM54, KRT16, TPBG, WNT9A, PTPRD, CDKN2B, TNFRSF10D, MYBL2, B4GALT2, PERP, PCSK5, RASA3, AKR1C1, TREM1, SDC2, NPTX2, SERPING1, PROCR, MTHFR, TENM3, LDHA, ISG20, BHLHE22, FGFR3, LRRC8C, PPP1R3E, TNR, PIPOX, CENPF, DNM1, CDK1, H2BC11, FHDC1, UPP1, MYO7A, GIPR, MINDY1, FGF1, ENOX1, MXD1, ID2, TIMMDC1, C2CD2, C17orf107, MAB21L2, TOP2A, COQ10B, TPX2, PAX1, PLAAT5, GAREM1, ZSCAN21, CDHR1, TRIM29, SLPI, PDK2, HMGA1, BAMBI, TCTA, LIMCH1, XPR1, PRKX, IGDCC4, SEMA4F, ITGAV, SCX, GTF3A, TTLL7, C1RL, SHMT1, NIPAL3, CNN2, TMEM164, ACVR1, RAB40B, CDC20, S100A6, CD58, HR, GLI2, ZNF385B, DNAI1, SH3BP4, HHIPL1, AVIL, VGLL4, NOVA1, C10orf105, SLC2A12, TRABD2B, CDH10, SPC24, IRS1, PLEKHB2, STX1A, TTK, MTSS2, UCMA, VWC2, CD40, GPR88, SRGAP1, TBX3, FGF14, ECHDC3, MGP, RHOJ, SLC41A2, SPP1, SCUBE1, APBB2, FZD6, TBL1X, DIRAS3, GPR135, COL4A5, PLCD4, SDK2, SEMA3D, HS6ST3, GALNT7, OBSCN, TYRO3, TAPBPL, ZNF862, FBXO7, SINHCAF, SORL1, CCPG1, CCDC152, PLPP3, ELMO1, MANSC1, RPS6KA1, USP2, OPHN1, PLA2G4A, DYSF, CDC42EP4, APLP1, UBE2S, PCBD2, MT1F, ZDHHC14, PRKCA, WNK4, C1QTNF3, CTTNBP2, CCNE1, MAFK, FGFR2, HMMR, GRIK2, PON2, CDKN3, TNFRSF11B, LRIG1, DSG3, TRPS1, TRANK1, CDT1, DNAJC12, ITPR1, CHRDL2, MPPED1, TNFAIP6, VCAN, SPSB4, MCM10, ARHGEF26, MYH10, OBSL1, SCNN1A, MYO10, MSMO1, PIEZO2, C1S, LDLRAD4, CYP27C1, ANOS1, ARHGAP11A, GID8, DSP, IGF1, SCARA3, ISM1, ESPL1, FAM167A, CA5B, F11R, TMEM98, PCNA, ACP6, NDNF, NUF2, GDF7, ALDH5A1, FBXL7, SOX13, IGSF3, BUB1, CEP72, RERG, MAF, PREX2, PXDN, HOMER2, LTO1, CDON, NIPAL2, BOC, SLC35B1, PALMD, ASPN, RASGEF1A, SGSM1, MALT1, RABL2A, KIF20A, NOCT, CLDN23
Column: ADVS-11-2400720-s001.xlsx-S6-Supplementary_Table_6_Overlap_between_COL6A3_variant_associated_DEGs_and_OA_pathophysiology_DEGs

Genes (580): KIF23, TMEM54, RPN1, FYB1, ARHGEF17, AMTN, SLC16A10, PDLIM1, TBL1X, STK32A, BTN3A1, CSF1R, SLCO2A1, DYSF, NDNF, RGS4, GALNT16, TCF7L2, PPP1R3E, SPTBN5, ICA1L, NLGN4X, DSP, ABCA4, UCMA, RAB40B, ADAMTS5, ITPR1, GLI2, SERPINB9, R3HDML, TCTA, FGF13, COL16A1, AGTR1, CHI3L1, PRKACB, PCDHB5, NLGN1, WHAMM, NELL1, COL11A2, CDC6, E2F1, OPHN1, TNFAIP6, TNC, TES, GALNT13, PCNA, COL27A1, ITPRID2, IL31RA, CTTNBP2, APBB2, ATF6B, FOSL2, UBASH3B, MTURN, LMO3, NIM1K, SLC35B1, KRT16, GDF7, SYT17, BTN3A3, KIF20A, PABIR3, IFI16, PALD1, TMEM63C, C1S, CNTNAP1, PLEKHB2, NKX2-5, MAP7, DIAPH3, MXD1, MTHFR, UQCRC1, SLC7A2, IP6K2, NIPAL3, PKN3, ROM1, PGM2L1, PLA2G4A, TRANK1, ITGBL1, LRRC8B, PDZRN4, SPSB4, CCDC32, GPM6A, TUBB2B, GLIS3, DNAJC12, DIRAS3, GPSM1, SULT1C4, TENM3, SLC41A2, SIRAL2, PERP, PAX1, TTLL7, ZDHHC14, ATP1B1, TGFA, GDF6, UBE2S, GALNT7, NOS2, MX1, APEH, NIPAL2, ARFGEF3, NECTIN4, FOXF1, TREM1, ZNF385B, MTSS2, CACHD1, SYT11, GPR135, TRIM4, TSPAN2, LRRFIP2, MYBL2, TUSC3, MYO7A, OBSL1, CACNA1C, SEMA4D, USP2, ANOS1, BAMBI, SMOC1, KIF4A, H4C3, RTL5, TMEM37, HMMR, DMKN, IGF1, APLP1, PRDM11, FGF1, CENPF, PPARG, AVIL, NFIA, RGL1, COL26A1, ZNF648, XPR1, PDE7A, CNN2, CAPS, LRIG1, MSMO1, MT1G, MAP3K2, CDON, RELL1, MAF, TMEM98, SINHCAF, RNF125, ASPN, ARHGEF37, SH3BP4, ANLN, PTGES, AACS, GAREM1, RPL39L, SARAF, CCPG1, PALMD, GTF3A, CYP4V2, MALT1, RIPK4, HTRA1, HHIPL1, PXDN, IRS1, SRGAP1, SCARA3, CDA, MT1F, ECHDC3, SLC2A12, BRCA2, FGFR2, LRRC8C, PLCD4, PLPP3, SKA1, SCD, CAMKK1, LDHA, THRA, HEY2, ASPM, HELLS, DHCR7, TRPS1, PTPRZ1, TNFRSF21, S100A6, TPX2, ISG20, PGAM1, GPC6, SPP1, AKR1C2, PIM1, TYRO3, ADAM12, BOC, DHCR24, C1QTNF3, PPP3CA, MIF, TACSTD2, ICAM1, B4GALT2, GJA1, PTGER1, TRIM9, PRDX1, RFLNB, MYO5C, DLX5, TPBG, RABL2A, RCOR2, LURAP1L, PID1, MID2, STX16, GATM, STC2, MYH14, SLC30A5, RDH10, KRT17, USH1C, MAP3K5, CDKN3, SHCBP1, SCNN1A, FSTL1, SMIM32, SOX15, DLG2, ID2, PDE8B, DUSP10, ACSS1, POMT2, TMEM65, SLC22A5, GEMIN4, SDC2, VCAN, CDKN2B, TNFRSF19, DSG3, GIPR, CMIP, CHADL, WNT9A, KLF3, NUF2, HHIPL2, MAFK, LRATD2, NGF, SORL1, SEMA4F, TNFRSF11B, CCNE1, TMEM43, C10orf105, EZR, ABI3BP, MYH10, ENOX1, ARHGEF4, TTK, MFSD6, STK39, CCND1, CLSTN2, DNAH5, PLAAT5, STAC2, CEP72, CDH10, TBX3, ESPL1, DOCK5, FBLN1, GPSM2, DGKD, NPTX2, TBC1D9, ANKRD28, MXD4, PIMREG, ETV4, FOXM1, H2BC11, PRKX, SCUBE2, CDK1, SCUBE1, CYTL1, TRO, PPP1R1C, MAN1C1, PCBD2, MFHAS1, CDH6, ATOSB, OBSCN, BUB1, WNT7B, SERPING1, FHDC1, CDC45, IGDCC4, FBXO7, CDT1, LTO1, VSTM4, AKAP13, ZNF365, SLC2A6, PRKG1, TAPBPL, PIK3AP1, FZD6, PRKCA, SEMA4G, IQCE, PCSK5, MPPED1, FGD6, RASA3, TNFSF10, ZNF862, CYP27C1, SDK2, COLGALT2, SOX11, MACROH2A2, LPCAT2, TRAF1, COL4A5, IVNS1ABP, TRABD2B, SLC9B2, SUSD3, IQGAP3, IRGQ, CDC50B, ZBED3, EDEM2, KIT, APOL1, MERTK, TNFRSF10D, BFSP1, RUNX1T1, MAMLD1, CYB5R2, N4BP3, PAMR1, SSBP2, RSPO3, UPP1, WNK2, NOTUM, MINDY1, RRM2, RASGEF1A, HOMER2, COQ10B, GPR27, DNM1, FGF14, TMPO, KNL1, TNR, CEP55, GTSE1, P2RY6, DENND2D, DNAI1, CD40, PDK2, STX1A, MAB21L2, H2AZ1, CDC42EP4, H2AC12, NOVA1, PRLR, FKBP11, ACP6, GNAI1, PROCR, IGSF3, WSCD2, PLEKHA1, SERPINA3, PLEKHG1, ELMO1, PTPRD, BZW2, CCDC152, PON2, ACOT7, MCM4, PDZD2, TMOD1, ASAP2, WNK4, SNAI2, EML1, NEDD9, PIEZO2, FMN1, SHMT1, FZD5, ARL4A, FDFT1, TMEM176A, VWC2, MGP, HMGA1, ARHGAP11A, LSP1, PPP4R4, DKK1, RERG, GMNN, GALNT15, TSPYL5, SPTLC3, SGSM1, BCAM, RUNX3, OSBPL6, CDHR1, PEG10, ARHGEF26, MYO10, ITGAV, BHLHE22, EPAS1, ISM1, SPECC1, MANSC1, MYOZ3, SLITRK4, DSC3, LSAMP, F11R, DCC, SGMS1, BCL6, SNX1, NOCT, VGLL4, C17orf107, TNFSF11, APOL2, ULBP1, HES6, SCX, BIRC5, MLLT6, GID8, CA5B, ADGRL2, ZSCAN21, SORCS2, RHNO1, HLA-E, KCNT2, TIMMDC1, OLFM1, HHIP, RASL12, C2CD2, NFIL3, CDC20, SPINT1, CHRDL2, CACNA1E, PIPOX, ZFYVE28, RHBDL3, ALDH5A1, STK38L, RNF19B, H2BC5, LDLRAD4, HOXB2, SPC24, DNER, RGMA, ITM2A, LYPD3, RPS6KA1, HS6ST3, FBXL7, HDAC9, MNS1, DRC1, GAB1, FAM167A, AGPAT4, GABARAPL1, SSTR2, GRIK2, C1RL, LIMCH1, PXYLP1, SEMA3D, FITM2, MDGA1, GHR, CD58, NNAT, PHTF1, HR, SORT1, RHOJ, CALCOCO1, PLAC9, MYO5B, GPR88, LINGO1, VSIG10, IPO5, RALGDS, SOX13, UHRF1, PREX2, GPX3, NPTN, KY, TMEM63B, FGFR3, EFNB3, TMEM164, GPRC5B, PTTG1, BMP3, MORN4, ACVR1, TOP2A, AKR1C1, CAMK2A, TRIM29, ADORA1, AEN, MUC12, MCM10, DTL, SLPI, ABHD2, ST8SIA1, CLDN23
Column: ADVS-11-2400720-s001.xlsx-S6-Unnamed_1

Genes (177): CCN3, CAPN2, CDK2AP1, PPP1R14C, BAG3, RTRAF, NR1D1, CLMP, SOCS2, MICALL2, LMNA, TMEM158, ABHD10, SNAI1, AGFG2, MT2A, PITPNM3, WSCD2, ABTB3, AATF, FADS3, EVA1A, TLL1, RASA3, UBASH3B, YPEL1, STMN2, UPP1, CRB1, IRAK2, SFXN5, CAV1, DGLUCY, DUSP1, NIPSNAP2, HMOX1, PHACTR3, NCMAP, THBD, TCEAL2, PHLDA2, JAG1, ITGA3, F3, TLE4, SH3BP4, CNTN1, KIFC3, SHISA9, NKRF, TPBGL, IGFBP6, UBA7, ADGRG1, CAVIN1, ANXA5, PITPNM2, RIN1, SLC38A3, NRIP3, RTN4, SQOR, AOC3, PRRX2, RADX, CSRNP1, URGCP, INPP4B, PLAUR, HMGA2, IL1RAPL1, AMN1, FAM43A, ATP1B3, BIN3, CITED4, IL33R, KBTBD7, CORO2A, CRISPLD2, SPHK1, ISG20, VIM, CCDC86, VPS37B, DGCR8, SLC22A4, SH3KBP1, SAT1, AKAP12, PYGB, DTWD2, PLAT, EFHD2, S100A2, NPTN, CLCF1, TTC39C, SYNE2, PHYH, MET, DNAJB1, SNAP91, TFPI2, BEX4, SLC37A2, NDRG4, MALL, HSPD1, TSTD1, TNFRSF10D, FKBP4, WEE1, CTNNAL1, PAK3, GAD2, HSPA6, CHST10, P3H2, TEPSIN, BTG1, EPB41L4B, FGF14, MMP10, SAMD12, CLEC3A, NT5E, BZW1, TIPE3, B3GNT3, PLA2G4A, S100A10, KCNN4, LRBA, MCUB, NPTX2, SLCO4C1, HSPA1B, ITGA5, TOR4A, HSPA1A, NRXN3, TIMP1, ABAT, CD59, CCDC3, STK32B, COL5A3, SIX3, INPP5E, PRSS23, VAV2, SLC4A8, CD1D, OCA2, SHE, OXCT1, CD44, TNFRSF1A, FGF1, PHLDA1, PNLDC1, ATOH8, KDM1B, TRIB1, SLC17A5, FOSL1, PTPRU, HSPH1, ZBBX, MCL1, HSD17B4, DIO3, SIAH3, CAPN15, DNAJA4, GYG2
Column: ADVS-11-2400720-s001.xlsx-S10-Supplementary_Table_10_Differentially_expressed_genes_in_response_to_hyper-physiologic_mechanical_loading_conditions; ADVS-11-2400720-s001.xlsx-S10-Unnamed_7

Genes (134): GRK5, DIO2, GPRC5A, METTL18, PTGS2, SEC11A, PLCH2, ELK3, INHBA, UGT8, INSYN2A, RASSF3, AHR, DSP, ALPG, KCTD12, FOXA1, ZC3H12A, IL6R, ABTB2, ATOSB, IRAK2, BEND6, COL22A1, DUSP5, IGFBP5, FSTL4, SH2B3, TGOLN2, FERMT1, KIRREL3, CLCF1, HSPH1, APOA1, CCDC138, COMMD6, NDUFB1, CRLF1, SNX9, MYH6, ESM1, ABITRAM, BPGM, ANKRD39, MRPL46, GPR132, MTARC1, PAQR5, PTGER4, ETFB, EFNB2, DDX25, TNNC1, KMT5A, ARID5B, TRAF3IP2, MAPRE2, VDAC3, ANKRD55, KIF6, MGST3, ZFP92, SPTY2D1, ATP5MK, ADAMTS5, ADAMTS15, OXTR, FBLN2, FRMD6, ANKK1, SERTM1, FLT1, ULK2, THBD, NID1, UQCC5, SIRAL1, FBXL14, TPRG1, ZYG11A, DCP1A, ACTR3B, JCAD, SLC4A4, BBS9, MMP25, MAST4, FKBP3, SEMA7A, PDZD2, CDH18, TXNDC17, HIVEP2, SYNJ2, NEDD9, PECAM1, COQ10A, CLYBL, ADAMTS1, CDC16, FBXO32, PCGF3, PITPNC1, CLMP, MUC19, KATNAL2, STPG2, RTN3, ETS1, TOR4A, AKAP17A, PCCA, BACE1, NARS2, LRRTM4, CDH6, IWS1, FOXO3B, TRIB1, TRAF1, LRP4, ABCB1, P4HA3, PER2, MYRFL, TNFRSF8, FOXF2, DHRS1, SIX4, IL1R1, MTERF4, CCDC92, DNAJC19, C1QTNF12
Column: ADVS-11-2400720-s001.xlsx-S11-Supplementary_Table_11_Genes_showing_an_interaction_effect_between_the_COL6A3_variant_and_hyper-physiologic_mechanical_loading_conditions

Genes (135): MTERF4, TGOLN2, SEC11A, PER2, BPGM, STPG2, SLC4A4, DDX25, TRIB1, MRPL46, PITPNC1, COMMD6, METTL18, GPRC5A, ARID5B, GRK5, CLCF1, DNAJC19, ELK3, MMP25, KCTD12, ETFB, SNX9, ADAMTS1, CCDC138, TNFRSF8, DUSP5, HSPH1, IL6R, EFNB2, FSTL4, APOA1, NEDD9, DIO2, PCCA, UQCC5, TOR4A, INSYN2A, BEND6, PECAM1, NID1, RASSF3, TXNDC17, GPR132, LRP4, MTARC1, ABTB2, ABCB1, PCGF3, FKBP3, DHRS1, MAPRE2, INHBA, CDH18, FOXA1, UGT8, MGST3, ADAMTS15, COL22A1, LRRTM4, KATNAL2, CLYBL, IRAK2, CLMP, ZFP92, FRMD6, FBXO32, TRAF1, PLCH2, AHR, CDC16, ULK2, KIF6, IGFBP5, C1QTNF12, DCP1A, ANKRD39, NDUFB1, ADAMTS5, CCDC92, FERMT1, ALPG, THBD, COQ10A, KIRREL3, SH2B3, FOXO3B, ATP5MK, ANKRD55, ACTR3B, HIVEP2, OXTR, TPRG1, PTGER4, ATOSB, SIX4, BACE1, SYNJ2, CDH6, KMT5A, FLT1, DSP, SERTM1, CRLF1, PDZD2, JCAD, IWS1, SPTY2D1, AKAP17A, SIRAL1, BBS9, IL1R1, FBXL14, ABITRAM, TBC1D7, TRAF3IP2, MAST4, MYRFL, ETS1, TNNC1, P4HA3, ZC3H12A, NARS2, VDAC3, SEMA7A, FBLN2, FOXF2, PTGS2, ANKK1, ZYG11A, RTN3, ESM1, PAQR5, MYH6, MUC19
Column: ADVS-11-2400720-s001.xlsx-S11-Unnamed_10

Genes (635): HPDL, PEAR1, GPR132, FRMPD3, SDK1, NFIL3, WHAMM, IFT43, ELL2, FZD5, MTDH, DLL1, ELP3, ACTR3B, MTERF4, ADAMTS5, SLC35F2, INHBA, COX7C, STK32B, SCUBE1, RNF152, RTRAF, DCP1A, TMEM254, SLIT1, ZBED8, PLXND1, EXOSC7, TOMM7, LAMB3, CDKN2B, TGOLN2, NUTM2F, UQCC5, FOSL1, EIF1AY, GAL, KLHL42, SPG21, SLITRK6, ACBD7, SNX9, CDH10, TRIM36, CREBL2, SERTM1, MEGF9, FITM2, MTF1, PMEPA1, MMP25, ELK3, SRGAP2B, MCU, CDC42EP1, COPS8, TRIM68, ARID5A, MNAT1, FZD10, CSNK2A3, CHSY1, F2RL1, ERBB3, C3orf52, TMEM14B, WNT4, KMT5A, MRPL1, HNRNPUL2, RELL1, MAFF, MDFIC, PDP2, P2RX5, ZNF561, COL5A1, TPRG1, ABI3, EFNA3, VPS29, SETD7, ACBD6, VDAC3, EGLN1, NDUFA9, RABEP2, DIMT1, HYAL3, ATXN1L, CLCF1, TGFB2, ZNF250, SAMD4A, BLACAT1, FAT1, DCAF4, ADCY7, IGSF9B, GPR157, RTL10, LAMC3, SYNE1, ANO4, HCN4, PFDN2, JCAD, MRPL46, FSTL1, CCNY, C1QTNF12, SMARCA2, NEDD8, TSHZ1, TRIB1, RHOB, IFITM10, ZC3H12A, NSMCE4A, HIPK1, KIRREL3, RTN3, SEMA3A, CACHD1, SEMA6D, KLF10, TM6SF1, CDKN3, LAMC1, TMPRSS9, PARK7, ADGRG2, GPRC5A, CDH18, TMC8, MYH7, VEGFC, LYN, RPL18, FLT1, GSPT2, PIN4, ADAMTS15, TNS1, RIN1, ZFAND2A, JAM2, SMPD1, EDNRB, SNRPG, TBC1D7, BMP2, SMDT1, NBPF26, LHX6, FBXO2, SSH1, MMP13, ADAMTSL3, FRMD6, ZSCAN16, SNRPF, ULK2, SLC2A11, OXNAD1, FBXO32, HNRNPK, MMP28, PDZD8, COL6A2, UGT8, HOOK2, STC1, AR, PIK3R3, MARCHF3, MUC19, ANGPT2, AP4S1, P3H2, TSEN2, CD6, DCTN5, HSPD1, IRS1, PRKCA, DGKD, DERL2, SHISA6, RPS6KA3, SLC35E4, TFPI2, BPGM, P4HA3, SPRY4, MAST4, A2M, NIPAL1, INSYN2A, SIX4, NR4A1, ERG28, ZNF19, JMJD6, DUSP5, HSPH1, KIT, IL11, SOX2, S1PR3, ATP5MF, UBE3D, MPND, HFM1, DNAJC19, PAPPA, ULBP3, MDGA1, COL18A1, FBLN2, ZFP92, EEPD1, SGPP1, DHRS1, ATXN10, MKKS, MXD1, TRAPPC6A, DNAAF11, IZUMO4, FOXO3B, BTF3L4, AHNAK, HECW1, KCND3, GRIN2A, PER2, MICAL2, BACH1, AFF2, PGM2, TMEM200C, GRK5, FOXC1, LRRC8C, C11orf96, PLXNA4, EMP2, NTN1, HDDC2, LRRC56, FZD8, ATOSB, CEPT1, SVEP1, BACE1, DDX25, ZBTB38, NOD1, ADPRHL1, COL5A3, GEM, RAB40B, PINLYP, ITGB5, MEGF8, PPARA, ABCB1, CPE, TAF12, THBD, ENTPD1, MXRA5, FAIM, SPON1, CLYBL, SYNJ2, UTP20, SLC4A4, JAG1, DIO2, FAT2, NKRF, ACOT13, CNGA3, RUNX1, SCG3, SH3RF1, COX6A1, ALDH7A1, HEY1, RAPGEF3, COL6A3, CCDC177, CADPS2, SGK1, SACK1G, CCND1, COX6C, EFNB2, DRAXIN, ARL10, TMEM14C, GBX2, GALM, PTCHD1, ZYG11A, CDH9, CCDC92, RDH13, KIAA0040, HRH1, KCNMA1, FSIP1, SMIM32, ETFB, KDM6B, STMN1, NCOA6, ST3GAL1, STING1, CLMP, FAM20B, TMEM200A, KATNIP, AP1S2, KATNAL2, ASL, PREX1, EYA4, WDR70, SULF2, ALKAL2, PLEKHG6, HMGA2, ECE1, MRPL22, SMURF1, LRP4, MGST3, CDH6, ANKEF1, GCNT2, ITGA1, HSPB8, PCDH11Y, USPL1, PRDM4, SIPA1L2, TNFRSF8, PSCA, PPT1, LAMC2, GNPNAT1, GUCY1A2, TWIST2, ZNF503, PDCD2L, PDZD2, LAMB1, ZSCAN21, HPX, NARS2, JAM3, EFR3B, NDUFAF7, IL1R1, MAF, EGFR, LRRTM4, FBXO48, ZNF691, ARMH4, FSTL4, GP5, FBXO22, ZFP36, SLITRK2, PLA2R1, AFF4, VAT1L, BEX2, RAD51C, UQCRC2, EXT2, EAF2, MMP1, OXTR, IL6R, ANO6, CPA4, BEND6, PITPNC1, ERFE, SAAL1, TXNDC17, ITGAV, CNNM1, C4A, HIVEP3, ZBTB47, HTR2C, NDUFS2, SCD5, MINAR1, PCCA, HECA, SPSB1, WBP1, TMEM259, ITPRID2, NCOA7, APOA1, STPG2, BTN2A1, SST, COL22A1, CDK6, ITPRIPL2, CCDC138, ACVR1, PPP1R15B, ADGRD1, JAK1, MGLL, TP53RK, CACNA1I, ELAVL2, NBPF10, PRKAG2, RASSF3, KIF26B, UBC, IWS1, IL33R, GRPR, AHR, ABTB2, SGK3, CXADR, PTGER4, ENDOD1, SPTY2D1, FOXF2, MTARC1, SLC25A43, BAG3, PALM2AKAP2, PPP1R15A, ATP5MJ, COL6A1, PRRG1, HIVEP2, CCN3, TF, NDUFB1, PLBD1, PPP2R3C, DNAJA4, C1orf54, IGFBP5, MAGI1, HS3ST4, RIDA, DISC1, ANKRD39, NEDD9, WASF3, ABITRAM, TRAF3IP2, SYT10, SMAD3, PTPRM, SH2B3, POMT2, HRC, RASA4B, ATXN1, DKK3, GADD45B, MLLT3, COPG2, PXDN, NT5E, TAS2R46, PAQR5, SUSD4, TNFAIP3, MAPRE2, NPR3, DNAJC22, CFAP298, IDS, NOTCH2, RAPGEF5, USP54, ZCCHC24, MYO5B, HSPBAP1, E2F3, BBS9, ZNF232, CA10, CRLF1, PANK1, SIRAL1, KCNK9, VEPH1, EPHB2, ARID5B, PALLD, GNAL, GAREM1, PATJ, SRGAP2C, KCTD12, CLDN4, FKBP3, ETS1, TMEM218, DLGAP3, SOCS3, KCNH8, LRRIQ1, WDFY2, EBP, UBASH3B, NDUFB7, FOXO3, HMGN1, LIMS1, TOR4A, SEMA6B, NDUFA12, CORO7, NID1, MRPL13, UBE2E1, PIGP, RBM47, SLC13A3, PHLDA1, TTC19, SPRED2, ADA, HAUS1, FERMT1, PCGF3, FN1, DSG2, LHX5, TENT5C, TMOD1, NHERF2, ASRGL1, FOXA1, CDH8, CBLN1, ANKRD55, SSBP1, PLAUR, ARRB2, ARPC3, KCNQ3, METTL18, TRIM24, ZNF408, MMP3, CAPRIN2, PLEKHG4, ATP5MK, ERVMER34-1, BMP6, GET4, FOXF1, HHIP, MRPL58, STK31, COX18, CCDC74B, CD200, P2RY1, CSRNP1, TNC, CHST15, CDC16, DAD1, KIF6, BCL11A, SGMS2, ADAMTS1, PLCH2, RYR2, SCAI, SEC11A, NDUFB8, ABCC11, GNPAT, AKAP17A, TMEM248, MOCOS, GCGR, SLC25A14, ZNF229, FDPS, IRAK2, ERRFI1, BAG1, DRC3, SEMA7A, DSP, CAV2, MYC, PTGS2, MAP2K1, TRAF1, GLI2, COMMD6, SCUBE2, NKX3-1, ATP5PO, ZNF528, COQ10A, SYNM, CAMKMT, SALL2, ADSL, KLF4, NAIF1, NR4A2, FBXL14, FGD4, CDCP1, AMZ1
Column: ADVS-11-2400720-s001.xlsx-S12-Supplementary_Table_12_Stratified_analysis_of_hyper-physiological_mechanical_loading_conditions_for_genes_that_show_an_interaction_effect

Paper: PMC11423154
